Source: Rummagene, which extracts columns of genes from supplementary tables. Genes are given as human symbols even where the study used another organism, and not in the table's order.

Genes (19): ABCG8, ADORA1, APOC3, B2M, C3, CCND1, CDKN1A, CYP2E1, EGR1, FOS, IL1B, KDM6B, LBP, LCN2, LGALS3, PRKACA, S100A10, SAA1, SAA2
Column: acel0013-0787-sd8.xlsx-Sheet1-Unnamed_1

Genes (14): ATP1A2, B2M, BCL2L11, BMP4, CDKN1A, CYP2E1, EDN1, EGR1, GADD45B, GSTP1, IER3, NQO1, SLC6A6, THBS2
Column: acel0013-0787-sd9.xlsx-Sheet1-Unnamed_1

Paper: PMC4172519
